Source: Rummagene, which extracts columns of genes from supplementary tables. Genes are given as human symbols even where the study used another organism, and not in the table's order.

Genes (10): SMAD3, FUT1, HDAC4, RALA, MMP13, ADAMTS5, TGFBR1, HMGB1, DNPEP, SMAD1
Column: 13075_2020_Article_2290.nxml--miRNAs
Caption: Both miR-**1**  Function and targets of miR-140 in OAmiR-140-3pRALAmiR-140-5pBMP-2DNPEPIL-1β; IL-6; Syndecan-4TGFBR1ADAMTS5MMP-13SMAD3HMGB1TLR4; BMP2FUT1HDAC4SMAD1

Paper: PMC7437174
